Source: Rummagene, which extracts columns of genes from supplementary tables. Genes are given as human symbols even where the study used another organism, and not in the table's order.

Genes (20): IGSF3, GNRH2, SPRY1, PCDHB16, PNCK, SEL1L2, RBP5, BMPR1B, IL20RA, CBLB, BICC1, MSRB3, LRRC71, AHI1, EDNRA, ID4, SDC2, FCMR, IL17RD, COL25A1
Column: 41598_2025_96094_MOESM1_ESM.docx-2-Gene_name

Genes (22): STX5, NFRKB, POP4, ROCK1, TAF7, CDC6, CCDC8, UBB, RHEB, DIP2A, PTPRD, MYO5A, IL26, IL20, STAT3, BET1, SNX17, SLC30A1, MLH1, VRK1, ARF5, TNIK
Column: 41598_2025_96094_MOESM1_ESM.docx-3-Interactor

Genes (33): HDLBP, MYO5A, TAF7, NFRKB, STAT3, C2CD2L, PIK3CA, PIK3R3, ROCK1, VANGL2, VRK1, TNIK, BET1, SNX17, AGBL5, CCDC8, DIRAS1, UPK3BL1, RHEB, ARF5, PTPRD, STX5, CYB5R1, SLC30A1, THAP11, DIP2A, UBB, PIK3CB, CERK, LAPTM4B, CDC6, POP4, PIK3R1
Column: 41598_2025_96094_MOESM1_ESM.docx-4-Interactor

Paper: PMC11971410
